Paper: PMC12025702
Source: Rummagene, which extracts columns of genes from supplementary tables. Genes are given as human symbols even where the study used another organism, and not in the table's order.

Column: cancers-17-01300.nxml-Table_1-Unnamed_0
Genes (8): ASF1B, CD274, CRISP3, FN1, MEF2B, TIMP1, TOP2A, TP53
